Gene lists read by software from the paper's tables and supplementary files (Rummagene). Names were converted to human gene symbols, whatever the organism studied; row order is not kept.

Genes (244): AAK1, ABTB2, ADAM19, ADAM9, ADGRL2, AGAP1, AKT3, ALG6, ALMS1, ANKFY1, ANKHD1, ANKHD1-EIF4EBP3, ANKRD10, ANKRD44, ANO4, ANXA8, APPBP2, ARFGEF2, ARHGAP10, ARHGAP21, ARHGAP35, ARHGEF12, ARL13B, ARL17A, ASAP1, ATG5, ATXN10, BBS9, BCAS3, BCL2L13, BCL9, BCLAF3, BEND7, BOLA2, BRD10, C1orf21, CAB39, CAPZB, CARMIL1, CARNMT1, CAV1, CD46, CDC73, CDH6, CDK14, CDK6, CDKAL1, CDS2, CHM, CHTOP, CLYBL, CMSS1, COMMD1, COX10, CPD, CRIM1, CRKL, CYB5R4, DBT, DCAF6, DECR1, DENND1A, DENND5B, DHDDS, DIP2B, DLGAP4, DPYSL3, EEFSEC, ELP2, ENTPD4, EPB41, EPHA4, EPS15, ERP44, ETS1, EXOC4, EXT2, FAM149B1, FAM53C, FAT3, FBXO3, FKBP5, FOCAD, FRAS1, FTO, FUT8, G3BP1, GAPVD1, GATAD2B, GLI3, GNAI2, GPC4, GPHN, GRB2, GSTCD, GULP1, HAPSTR1, HBS1L, HDHD5, HERC2, HIBADH, HS6ST2, IGFBP7, IQCB1, IQGAP2, JMJD1C, KDM6A, KIF16B, KLHL24, LARGE1, LMO4, MAGI1, MAPKAP1, MDFIC, MED14, MFHAS1, MID1, MIPOL1, MNAT1, MRTFA, MSANTD2, MSI2, MTHFD1L, MTMR6, MYCBP2, MYO10, MYO1D, N4BP2, NAIP, NARS2, NBPF14, NBPF8, NBPF9, NCOA1, NDE1, NGLY1, NHEJ1, NHSL2, NLK, NPIPB15, NR2C2, OCRL, OLA1, OSBP, OSBPL3, PALLD, PAPPA, PARG, PAX3, PBRM1, PCNX2, PCSK5, PDE4D, PDLIM5, PEAK1, PPM1G, PPM1K, PPP1R12A, PPP4R1, PRDM2, PSMD14, PTCHD4, PTP4A2, PTPRA, QTMAN, R3HDM2, RBPMS, RHOT1, RIMS2, RMND5A, RNF103-CHMP3, RORA, RSRC1, RUVBL1, SDHAF3, SERPINI1, SF3B3, SLC25A13, SLC25A16, SLC37A3, SLC4A8, SLC7A1, SLC9D1, SLX4IP, SMAD2, SMAP1, SMN1, SMYD3, SND1, SNRPN, SNTB2, SNURF, SNX27, SORD, SPAG9, SPIDR, SPIRE1, SPPL2B, STAU2, STK3, STON1-GTF2A1L, STON2, STXBP5, SYNJ2BP-COX16, TAX1BP1, TBC1D31, TBC1D5, TEAD4, TENM3, TENM4, TEX10, THADA, TIMM23, TIMM23B, TLK1, TM9SF1, TMEM260, TNFRSF10B, TNPO3, TRAF3IP2, TRPC1, TYW1B, UBE3D, UBOX5, UEVLD, UGCG, UHRF2, USO1, VPS13B, VTA1, WASF2, XPR1, ZBTB20, ZC3H11A, ZC3H14, ZNF43, ZNF462, ZNF85, ZNRF1, ZNRF2, ZNRF3, ZSCAN21, ZSCAN25, ZSWIM6
Column: pgen.1007579.s011.xlsx-PA1-Gene_Symbol
Caption: prediction pipeline, we identified 342 candidate RS sites in PA1, H9, or FB cells (**S2 Table**)  A list of candidate RS sites.In total, we identified 342 candidate RS sites in PA1, H9, or FB cells, and they are listed with gene symbol, intron coordinates, site locus, count of junction reads, and related genomic features.(XLSX)  Click here for additional data file

Genes (53): ADIPOR2, ALMS1, ANK3, ANKRD10, ANXA8, ARFGEF2, ARMC8, ASCC3, BOLA2, BRD1, CADM2, CHTOP, COX10, DBT, DCAF6, EDA2R, FBXO3, GARRE1, GULP1, HAPSTR1, HBS1L, IQCB1, KDM5C, MAPKAP1, MFHAS1, MID1, MYCBP2, NBPF14, NBPF9, NDE1, NLK, NPIPB15, PARG, PPM1K, PPP1R12A, PPP4R1, RMND5A, RPAIN, SF3B3, SKA2, SLC25A13, SNTB2, SNURF, SPIRE1, STON2, TAX1BP1, TBC1D31, TEX10, TYW1B, UGCG, UHRF2, ZNF585B, ZNF85
Column: pgen.1007579.s011.xlsx-H9-Gene_Symbol

Genes (102): AKT3, ALMS1, AMOT, ANK3, ANKFY1, ANKRD10, ANKRD44, APPBP2, ARFGEF2, ARHGAP21, ARHGAP35, ARHGEF12, ARL17A, BAZ2B, BCL9, BOLA2, BRD1, CADM2, CDC73, CDH4, CDK14, CDKL4, CLASP2, CMSS1, COX10, CYB5R4, DACH1, DCAF6, EPHA4, FBXL17, FBXO3, FEZ1, FMN2, GSTCD, HAPSTR1, HIBADH, HS6ST2, IFT88, IQCB1, KDM5C, KLF7, KLHL24, LCORL, LRRC49, MEIS2, MFHAS1, MID1, MSI2, MYCBP2, NAIP, NBPF14, NBPF8, NBPF9, NCAM1, NCOA1, NDE1, NGLY1, NKAIN3, NLK, NPIPB15, NRXN3, PALLD, PARG, PCDH7, PDE4D, PDGFRA, PPM1K, PPP4R1, PSMD14, PTPRA, R3HDM2, RFX7, RMND5A, ROBO2, RSRC1, SAMTOR, SDHAF3, SF3B3, SLC4A8, SMN1, SNTB2, SNX27, SPAG9, SPIRE1, STON1-GTF2A1L, STON2, SUFU, SYNJ2BP-COX16, TBC1D31, TLK1, TNPO3, TYW1B, UBE3D, UEVLD, UHRF2, UNC5D, ZC3H14, ZNF43, ZNF585B, ZNF85, ZSCAN25, ZSWIM6
Column: pgen.1007579.s011.xlsx-FB-Gene_Symbol

Genes (19): ANKHD1, ANKHD1-EIF4EBP3, ANKRD10, ARHGAP21, CLYBL, CMSS1, FKBP5, FUT8, HS6ST2, MAGI1, MNAT1, MSI2, NHSL2, PDE4D, PPM1G, SLX4IP, STK3, SYNJ2BP-COX16, TMEM260
Column: pgen.1007579.s012.xlsx-PA1-Gene_Symbol
Caption: < 1.00×10−4; Fig 1B. Of these, 16 RS sites show a significant sawtooth pattern (**S3 Table**)  A list of RS sites with sawtooth pattern.A list of RS sites with the sawtooth pattern in PA1, H9, or FB cells detected by a computer program. RS sites identified by Sibley et al. are colored red. Sixteen sawtooth RS sites confirmed by manual inspection are colored purple.(XLSX)  Click here for additional data file

Genes (12): ANK3, ANKRD10, ARHGAP21, CADM2, CDH4, FMN2, MSI2, NCAM1, NKAIN3, PDE4D, ROBO2, SYNJ2BP-COX16
Column: pgen.1007579.s012.xlsx-FB-Gene_Symbol

Genes (1554): AATF, ABCB10, ABCB11, ABCC2, ABHD13, ABHD5, ABL1, ABRAXAS2, ABTB2, ACAA2, ACAD11, ACAP2, ACBD3, ACBD6, ACOX2, ACTA2, ACTR10, ACYP2, ADAR, ADAT2, ADNP2, ADORA2B, ADSS2, AFG1L, AFG3L2, AGAP5, AGAP6, AGAP9, AGGF1, AGO4, AHCTF1, AIMP2, AKAP7, AKIRIN2, AKR1B1, ALDOB, ALG10B, ALG14, ALG6, ALKBH1, ALKBH5, ALOX12, AMFR, AMY2B, ANAPC1, ANGEL1, ANKRA2, ANKRD1, ANKRD18B, ANKRD40, ANP32A, ANP32B, ANXA8, APC, APCDD1, APOLD1, ARF4, ARFGEF2, ARG2, ARGLU1, ARHGAP11B, ARHGAP35, ARHGAP42, ARHGEF17, ARID4B, ARL14EP, ARL17A, ARL17B, ARL3, ARL5A, ARL5B, ARL9, ARMCX5-GPRASP2, ARPC3, ARRDC3, ARSG, ASB1, ASB3, ASF1A, ASF1B, ASNSD1, ASXL2, ATAD5, ATG14, ATG2B, ATOX1, ATP11B, ATP13A3, ATP1B1, ATP5PO, ATP6V0A2, ATP6V1B2, ATP6V1D, ATP6V1G1, ATR, AUNIP, AVEN, B3GALNT2, B3GNT2, B4GALNT3, B4GALT1, B4GALT5, BAIAP2L1, BAZ1B, BBOF1, BCAS2, BCCIP, BCL10, BCL2L13, BCL2L14, BCL2L2-PABPN1, BDH2, BET1, BICRA, BIRC3, BLTP1, BLTP2, BLTP3A, BLZF1, BMI1, BMP2K, BMPR1B, BMS1, BMX, BOD1L1, BOLA2, BPNT2, BRAF, BRCA1, BRCA2, BRD10, BRK1, BST1, BTAF1, BTBD3, BUB1B, BYSL, C11orf58, C11orf65, C12orf60, C17orf75, C1S, C1orf105, C1orf50, C2orf42, C2orf69, C3orf49, C5orf15, C5orf34, C6orf163, C6orf62, C7orf25, C8orf76, CACHD1, CACNA2D1, CALM2, CAMKMT, CAMSAP1, CAND1, CAPN7, CAPN8, CASTOR2, CBX5, CCDC127, CCDC15, CCDC167, CCDC169-SOHLH2, CCDC18, CCDC190, CCDC28A, CCDC30, CCDC32, CCDC34, CCDC38, CCDC73, CCDC97, CCND1, CCND2, CCNK, CCR3, CCR6, CCZ1, CD81, CDC123, CDC23, CDC37L1, CDC42BPB, CDC6, CDH2, CDH6, CDH8, CDHR3, CDIN1, CDKL5, CDR2, CDS1, CEBPZ, CECR2, CELF6, CENPQ, CENPW, CEP295, CEP76, CERK, CETN3, CFAP206, CFAP210, CFAP418, CGAS, CHAF1A, CHAF1B, CHD1, CHD2, CHD7, CHD9, CHEK1, CHIC2, CHMP4B, CHMP4C, CHN2, CHRM5, CHRNA5, CHST10, CHST7, CHSY1, CHUK, CIP2A, CISD1, CISD2, CLDN20, CLDND1, CLEC2A, CLMP, CLN5, CLN8, CLNS1A, CMBL, CMC1, CMC2, CMIP, CMTM6, CMTR1, CNKSR3, CNNM4, CNOT11, CNTNAP3B, CNTRL, COA5, COA7, COA8, COG7, COG8, COIL, COL18A1, COL4A2, COL5A2, COMMD1, COMMD2, COMMD3-BMI1, COMMD5, COQ3, COX5A, COX6B1, COX6C, COXFA4, CP, CPLANE1, CPNE3, CPOX, CPS1, CPSF2, CPT2, CPVL, CRAMP1, CREG1, CRIPT, CRISPLD1, CRKL, CRLF2, CRNKL1, CRY1, CSGALNACT2, CSNK1E, CSNK2A2, CSRNP3, CSRP2, CSTF3, CTR9, CTTNBP2, CUEDC1, CWC15, CWF19L2, CYB5B, CYB5R4, CYP7B1, CYSTM1, CYTH3, DAD1, DAGLB, DARS2, DCAF12, DCAF8, DCBLD1, DCLRE1C, DCTN6, DCUN1D1, DCUN1D3, DDAH1, DDX18, DDX19A, DDX23, DDX27, DDX3X, DDX43, DDX46, DDX50, DEGS1, DENND2C, DENND6A, DENR, DERL2, DGKD, DHODH, DHRS7B, DHX15, DHX32, DIPK1A, DLEU7, DLG5, DMAC2L, DNAH12, DNAJA2, DNAJB11, DNAJB4, DNAJC13, DNAJC15, DNAJC25-GNG10, DNAJC3, DNAJC5, DNAJC6, DNER, DNHD1, DNMBP, DNTTIP1, DPH6, DPY19L1, DPY19L4, DPYSL3, DR1, DRAXIN, DRC9, DRG1, DSCC1, DSE, DSG2, DST, DTD2, DUSP14, DUSP16, DUSP5, DYNC1H1, DYNLL1, DYNLT2, DYRK4, E2F2, E2F7, EAPP, EDEM1, EDEM2, EDNRB, EEF2, EEFSEC, EEIG1, EFCAB14, EFCAB7, EFNB2, EIF1AX, EIF2AK3, EIF2S1, EIF2S2, EIF2S3, EIF3CL, EIF4E2, EIF4EBP1, EIF4EBP2, EIF5A2, EIPR1, ELAPOR2, ELAVL1, ELF1, ELK4, ELL2, ELMOD2, ELOA, EMC2, EMC7, EMG1, EMILIN2, ENKUR, ENPP1, ENPP4, ENTPD4, EP300, EPAS1, EPC2, EPHA2, EPHB3, EPRS1, ERCC6, ERCC6L2, ERG28, ERH, ERI1, ERI2, ERICH1, ERICH2, ERN1, ERRFI1, ERV3-1, ESD, ETAA1, ETV3, EVL, EXOC3, EXOC6B, EXT1, EXT2, F2R, F2RL1, FAHD2A, FAM117A, FAM168B, FAM171A1, FAM199X, FAM20B, FAM217A, FAM220A, FAM227B, FAM229B, FAM241A, FAM47E, FAM53B, FAM8A1, FAR1, FAS, FASTKD5, FAT4, FBN1, FBP2, FBXL14, FBXL17, FBXL3, FBXO30, FBXO33, FBXO34, FBXO42, FBXO45, FBXW4, FDX1, FEM1B, FEM1C, FGL1, FH, FILIP1, FKBP3, FKBP4, FLVCR1, FMO4, FNDC7, FNTB, FOXO1, FREM2, FRG1, FRMD6, FRRS1, FRZB, FSBP, FSIP2, FUCA2, FUNDC1, FUNDC2, FXR2, FYN, GALK2, GAN, GARRE1, GAS6, GBE1, GCA, GCN1, GCNT7, GDF5, GGA2, GGH, GINM1, GLI3, GLO1, GLRX5, GMCL1, GMDS, GMFB, GNAI3, GNAQ, GNAT3, GNB4, GNGT1, GNL2, GNPNAT1, GNPTAB, GOLGA5, GOLM1, GOPC, GOT1, GPAT4, GPATCH1, GPATCH2, GPBP1L1, GPCPD1, GPHRB, GPN2, GPR135, GREB1L, GSDMC, GTF2A2, GTF2E1, GTF2H5, GTF3C6, GTPBP1, GXYLT2, H2AC6, H2BC12, H2BC18, H2BC5, HACD1, HAPSTR1, HDGF, HDIP1, HDLBP, HEATR1, HEATR5A, HEATR5B, HECA, HECTD1, HERC2, HIC2, HIF1AN, HIVEP2, HMCN1, HMGB1, HMGXB3, HNMT, HNRNPUL2, HOOK3, HPF1, HPRT1, HS3ST3A1, HS3ST3B1, HS6ST1, HSD17B12, HSPA14, HTRA4, HTT, HUS1, HVCN1, IER3IP1, IFFO2, IFNA14, IFNGR2, IGDCC3, IGF2BP3, IGSF1, IL13RA1, IL17RB, IL1A, INA, INO80D, INTS6L, IPCEF1, IPMK, IPO5, IPO8, IPPK, IRAK1BP1, IRS1, IRS2, ISCA1, ISOC1, ISY1-RAB43, ITGB6, ITM2B, IWS1, JAG1, JOSD1, JUP, KANSL1, KATNIP, KBTBD2, KCTD9, KDM1B, KDM3B, KDM4D, KDM5A, KDM7A, KGD4, KHDC1, KHDRBS1, KIAA1143, KIAA1328, KICS2, KIF18A, KIF5C, KIFBP, KLC1, KLC4, KLF3, KLHDC2, KLHL15, KLHL23, KLHL25, KLHL26, KLHL42, KLRC3, KMT2D, KMT5A, KNOP1, KPNA5, LACTB, LACTB2, LANCL2, LAP3, LEFTY1, LEPROTL1, LIMS1, LIX1L, LLPH, LMAN1, LMAN2, LMBRD2, LMNA, LMTK2, LNPEP, LOXL2, LPAR6, LPCAT2, LPP, LRP4, LRPPRC, LRRC1, LRRC19, LRRC37B, LRRC47, LRRC49, LRRC58, LRRC59, LRRC66, LRRC8C, LRRN1, LRTM3, LSG1, LSM3, LTBP1, LTN1, LTV1, LUC7L2, LYRM7, MACROH2A2, MAGED1, MAK16, MALSU1, MANEA, MAP2K1, MAP3K1, MAP3K14, MAPK10, MAPK1IP1L, MAPK8, MAPRE1, MAPRE3, MASP2, MAU2, MB21D2, MBD2, MBD5, MBLAC2, MBTPS1, MCEE, MCM3AP, MCM6, MCM9, MEA1, MED13, MED14, MED17, MED26, MED9, MEMO1, METAP1, METTL14, METTL21A, METTL25, METTL4, MEX3C, MFAP1, MFHAS1, MGMT, MGST3, MIA3, MIB1, MICALL1, MICU1, MICU2, MICU3, MIER2, MIMS2, MIOS, MIPEP, MIS18A, MIS18BP1, MITD1, MIX23, MKRN3, MLEC, MLLT1, MMACHC, MMADHC, MMD, MMP24, MMUT, MOB1A, MORC2, MORC3, MOSPD2, MPHOSPH10, MPHOSPH6, MPHOSPH9, MRC2, MRM3, MRPL1, MRPL14, MRPL15, MRPL19, MRPL44, MRPS23, MRPS31, MRPS9, MSN, MTCL3, MTDH, MTERF1, MTF1, MTFMT, MTOR, MUC13, MYCBP, MYH15, MYH9, MYOT, MZT1, N4BP1, NAA38, NACC1, NAIP, NAMPT, NANOGP8, NANS, NAT1, NCBP1, NCBP3, NCK1, NCKAP5L, NCOA2, NCOA5, NCR3LG1, NDC80, NDUFA5, NDUFAB1, NDUFB9, NDUFS3, NDUFS6, NDUFV2, NDUFV3, NEDD4, NEDD8-MDP1, NEK9, NFE2L3, NFIB, NFIL3, NFYB, NGF, NHLRC2, NHSL2, NKD1, NKIRAS1, NMNAT1, NOA1, NOC3L, NOM1, NOP58, NOP9, NOPCHAP1, NOTCH2, NPAT, NPIPB3, NRAS, NSUN3, NSUN6, NT5DC1, NT5DC3, NTN1, NTS, NUAK2, NUCKS1, NUCLEOLIN, NUDC, NUDCD3, NUDT19, NUDT21, NUDT5, NUFIP1, NUP188, NUP210, NUP93, NUS1, NXN, OAZ2, OGFRL1, OIP5, OOEP, ORAI1, OSBP, OSBPL11, OSBPL1A, OSER1, OSTM1, OTUD3, OTUD4, OTUD7B, OTULIN, OTULINL, OXCT1, PA2G4, PABPC1L, PACSIN2, PAG1, PAK1IP1, PALB2, PALD1, PANK3, PAPPA, PAPSS1, PARD6B, PARD6G, PARP14, PARP4, PCBD2, PCBP2, PCDHGA3, PCDHGB3, PCDHGB6, PCDHGC4, PCDHGC5, PCED1B, PCF11, PCNX2, PCNX4, PCSK7, PDCD11, PDCD2L, PDCD7, PDCL, PDE6D, PDIA4, PDPK1, PEAK1, PELI1, PELO, PERP, PEX13, PEX3, PFDN2, PFDN4, PFKFB2, PGAM5, PGBD5, PGRMC2, PHAX, PHF20, PHF5A, PHLPP1, PIEZO2, PIGC, PIK3CA, PIK3R1, PIK3R4, PILRB, PIP4K2A, PIP4K2B, PIP4P2, PIPOX, PISD, PKD1L3, PKD2, PKDCC, PLAGL2, PLCB1, PLEK2, PLEKHA1, PLEKHA3, PLEKHA6, PLEKHF2, PLEKHH2, PLEKHM2, PLGRKT, PLK1, PLPBP, PLPP3, PLS1, PLXND1, PMPCB, PNO1, PNPLA3, POLN, POLQ, POLR1A, POLR1F, POLR2A, POLR2D, POLR3A, POM121, POM121C, POMGNT2, POMP, POR, POTEI, POTEJ, PPA1, PPAT, PPID, PPIH, PPIL1, PPIL4, PPM1B, PPM1G, PPM1K, PPP1R2, PPP1R37, PPP2CA, PPP2CB, PPP2R5A, PPTC7, PRAG1, PRB4, PRCC, PRDM14, PRDX4, PRDX6, PREX1, PRICKLE2, PRIM1, PRKAR1A, PRKCE, PRKCH, PRORP, PROS1, PROSER1, PROSER2, PRPF19, PRPF8, PRR14L, PRRC2B, PRSS12, PRTG, PSAP, PSMA1, PSMB1, PSMB3, PSMD4, PSMG2, PSPC1, PSTK, PTCHD4, PTGER4, PTGR1, PTK2B, PTP4A1, PTP4A2, PTPN4, PTPN9, PTPRQ, PTS, PURG, PWP1, PXMP2, PYGB, QRSL1, QSER1, R3HDM1, RAB11FIP3, RAB12, RAB14, RAB20, RAB21, RAB22A, RAB27A, RAB33B, RAB3B, RABGEF1, RABIF, RABL3, RAD21, RAD51B, RAG1, RAI1, RANBP9, RAP2A, RAPGEF2, RAPGEF5, RARA, RASA4, RAVER2, RBBP9, RBM20, RBM4, RBM43, RBM45, RBMX2, RBPMS2, RBX1, RCL1, REEP3, RESF1, RFC3, RFT1, RFTN2, RFX7, RFXAP, RGMB, RGPD5, RGPD6, RGS5, RHOBTB3, RHOQ, RIDA, RIMOC1, RIMS2, RIPOR2, RLF, RNF11, RNF139, RNF169, RNF20, RNF217, RNF6, ROR1, ROR2, RP2, RP9, RPA3, RPAP1, RPF1, RPL26L1, RPL30, RPL39L, RPL4, RPRD1B, RPS19, RPS24, RPS3, RRAGC, RRH, RRM2, RRP1B, RSKR, RSL24D1, RTCB, RTRAF, RUFY3, RUMY1, RUNDC1, RUVBL1, RWDD2B, RYR2, S100A10, S1PR3, SACS, SAFB2, SAP18, SASH1, SAV1, SCAMP2, SCAND3, SCD, SCO1, SDC2, SDE2, SDHAF2, SDHAF3, SDHAF4, SDHB, SDK2, SEC22B, SEC22C, SEC31A, SEC61B, SEC63, SEL1L, SEL1L3, SELENOT, SERF1A, SERINC1, SERTAD2, SESN2, SESTD1, SETD7, SETD9, SETX, SF3B1, SF3B2, SFMBT1, SFPQ, SFT2D1, SFT2D2, SGK3, SGMS2, SGPP1, SH2B3, SH3BP4, SH3KBP1, SH3RF1, SH3TC2, SHC4, SHCBP1, SHLD1, SHPK, SHROOM2, SIAH2, SIK2, SIPA1L3, SIX4, SKI, SLAIN2, SLC10A1, SLC20A1, SLC25A25, SLC25A33, SLC25A40, SLC26A2, SLC28A2, SLC2A1, SLC2A14, SLC2A3, SLC2A5, SLC35A5, SLC35E1, SLC35E2B, SLC35E3, SLC35G1, SLC36A4, SLC41A1, SLC41A2, SLC44A1, SLC4A1AP, SLC5A3, SLC60A2, SLC71A1, SLC71A2, SLC7A5, SLC7A6OS, SLU7, SMAD3, SMARCA5, SMC3, SMC6, SMCHD1, SMCO4, SMCR8, SMG1, SMG5, SMG6, SMIM13, SMIM14, SMIM20, SMIM3, SMIM8, SMN1, SMNDC1, SMO, SMYD3, SMYD4, SNAP29, SNAPC1, SND1, SNRNP200, SNRPA, SNRPD1, SNRPD3, SNRPN, SNURF, SNX12, SNX25, SNX8, SNX9, SOCS6, SOD1, SOX7, SP140, SPA17, SPAG17, SPAG5, SPARC, SPART, SPATA12, SPATS1, SPC25, SPCS2, SPCS3, SPDYA, SPDYE1, SPDYE2B, SPDYE5, SPDYE6, SPDYE8, SPEN, SPINDOC, SPMAP2L, SPOPL, SPPL3, SPSB4, SPTLC2, SPTSSA, SQLE, SRBD1, SRD5A2, SRD5A3, SREBF2, SRGAP2C, SRP19, SRPRB, SRR, SSR1, ST3GAL2, STAMBPL1, STARD13, STARD7, STARD9, STC1, STK10, STK17A, STMP1, STPG4, STT3B, STX18, STX19, STXBP3, SUCLA2, SUCLG1, SUDS3, SUPT16H, SUPT3H, SVBP, SYCP2L, SYDE2, TAF13, TAF3, TAF9B, TARBP1, TASOR2, TBC1D12, TBK1, TBX19, TCP11L1, TCP11L2, TENM3, TENM4, TENT5C, TERF2, TERF2IP, TESMIN, TET1, TET3, TFB2M, TGDS, TGIF2-RAB5IF, THAP10, THAP12, THAP2, TICAM2, TIGAR, TIMELESS, TIMM17A, TIMM21, TIMP3, TIPE3, TIPRL, TK1, TLCD4-RWDD3, TM2D1, TM2D3, TM7SF3, TM9SF1, TMA16, TMCC1, TMCO1, TMED2, TMED6, TMED8, TMEM140, TMEM14A, TMEM14B, TMEM151B, TMEM167A, TMEM170B, TMEM177, TMEM184C, TMEM230, TMEM232, TMEM243, TMEM245, TMEM266, TMEM45A, TMEM97, TMOD3, TMTC3, TMX4, TNFAIP8L2-SCNM1, TNFRSF10D, TNN, TNRC6A, TOB2, TOMM20, TOMM34, TOMM7, TOMM70, TOP1, TOP2A, TOPBP1, TOR1A, TP53INP2, TPR, TRABD2B, TRAM2, TRAPPC3L, TRD, TRIM5, TRIM59, TRIM61, TRIM66, TRIP11, TRIP4, TRMT5, TRMT61B, TSG101, TSHR, TSNAX, TSPAN12, TSPAN13, TSR1, TSTD3P, TTC1, TTC21B, TTC23L, TTC7A, TTC7B, TTF2, TTI2, TUBE1, TULP3, TUT1, TVP23B, TVP23C, TXNDC12, UAP1, UBA6, UBAP1L, UBE2B, UBE2J1, UBE2N, UBE2Q1, UBE2T, UBE2Z, UBFD1, UBIAD1, UBLCP1, UBN2, UBR3, UBR4, UBTD1, UBXN2B, UBXN4, UGCG, UNC119B, UNC5CL, UNC79, UNK, UQCC6, UQCRC2, URB1, URGCP-MRPS24, USF3, USO1, USP31, USP34, USP49, USP54, UST, UTP18, UTP23, UVRAG, VAMP3, VCPIP1, VEGFD, VIM, VMA21, VPS33A, VPS37B, VPS4A, WBP11, WDFY3, WDR12, WDR53, WDR82, WHAMM, WNT5B, WRN, WTIP, WWC2, WWP1, WWTR1, XKR6, XPNPEP3, XPO4, XPOT, XRCC2, XTBD1, XXYLT1, YARS1, YARS2, YBX1, YEATS2, YEATS4, YIPF4, YLPM1, YTHDC2, YWHAG, YY1, ZBED3, ZBED4, ZBED5, ZBTB1, ZBTB11, ZBTB2, ZBTB25, ZBTB34, ZBTB35, ZBTB38, ZBTB5, ZC2HC1A, ZC3H15, ZC3H6, ZC3H8, ZC3HC1, ZCCHC4, ZCRB1, ZCWPW2, ZDHHC17, ZER1, ZFP82, ZFR, ZHX2, ZMIZ1, ZMPSTE24, ZNF100, ZNF117, ZNF14, ZNF17, ZNF175, ZNF177, ZNF211, ZNF212, ZNF217, ZNF22, ZNF223, ZNF224, ZNF23, ZNF251, ZNF254, ZNF263, ZNF264, ZNF268, ZNF280B, ZNF280D, ZNF284, ZNF345, ZNF350, ZNF362, ZNF365, ZNF395, ZNF407, ZNF410, ZNF420, ZNF423, ZNF432, ZNF440, ZNF443, ZNF445, ZNF45, ZNF462, ZNF483, ZNF490, ZNF512, ZNF543, ZNF547, ZNF564, ZNF578, ZNF586, ZNF587B, ZNF592, ZNF595, ZNF609, ZNF622, ZNF627, ZNF630, ZNF649, ZNF66, ZNF660, ZNF675, ZNF684, ZNF697, ZNF699, ZNF709, ZNF71, ZNF710, ZNF718, ZNF724, ZNF726, ZNF730, ZNF738, ZNF765, ZNF773, ZNF776, ZNF777, ZNF787, ZNF8, ZNF814, ZNF883, ZNFX1, ZNG1E, ZNRF3, ZRSR2, ZSCAN12, ZSCAN25, ZSCAN5A, ZUP1, ZYX
Column: pgen.1007579.s014.xlsx-PA1-Gene_Symbol
Caption: Pol II elongation rates than non-RS genes in all three cell lines (S8A Fig; **S5 Table**)  Transcription elongation rate of expressed gene estimated by 4sUDRB-seq in PA1, H9, or FB cells.We used 4sUDRB-seq data at two time points (10 min and 15 min) for the estimation and averaged the estimated rates. NA indicates that a rate could not be estimated because the gene is too short or has too few reads.(XLSX)  Click here for additional data file

Paper: PMC6110456 (part 1 of 2)
